Paper: PMC12005926
Gene lists read by software from the paper's tables and supplementary files (Rummagene). Names were converted to human gene symbols, whatever the organism studied; row order is not kept.

Column: main.nxml-Table_1-Expression
Genes (8): FAS, MAP2K1, NCOA4, HDAC1, HLA-C, ATG5, UPP1, CAD
